Paper: PMC4498626
Source: Rummagene, which extracts columns of genes from supplementary tables. Genes are given as human symbols even where the study used another organism, and not in the table's order.

Column: pone.0129951.pdf-1-Unnamed_1
Genes (19): AFF2 ANKS4B CARMIL3 GIPC2 IL12RB2 NDFIP2 NOS1AP ONECUT3 OTUB2 PAPLN PLD2 PRRG4 RHOBTB1 RPL39L SH3KBP1 SPTB TM4SF4 WSB1 ZNF280D
